Source: Rummagene, which extracts columns of genes from supplementary tables. Genes are given as human symbols even where the study used another organism, and not in the table's order.

Genes (9): ASPRV1, RTL3, ZCCHC18, CCDC8, PNMA5, PEG10, RTL4, PNMA3, RTL9
Column: msae154.nxml-Table_1-Gene

Paper: PMC11299033
